Paper: PMC9789628
Gene lists read by software from the paper's tables and supplementary files (Rummagene). Names were converted to human gene symbols, whatever the organism studied; row order is not kept.

Column: 12885_2022_Article_10432.nxml--Genes
Caption: mutations of the parental UKF-PEC1 cells. The CDDP-resistant subline harbored additional mutations in CREBBP, FGF**3**  Frequency of detected point mutations in the cell linesBRCA2CDK12CDKN2ACREBBPFGF3FGFR4MLH1NOTCH3NTRK2PIK3CAPIK3CBRAD50RAF1RB1SLX4TERTTP53TSPAN31
Genes (18): NOTCH3, RAD50, FGF3, BRCA2, RB1, TSPAN31, SLX4, MLH1, TP53, CDKN2A, TERT, FGFR4, CDK12, PIK3CA, RAF1, NTRK2, PIK3CB, CREBBP
